Paper: PMC11234750
Source: Rummagene, which extracts columns of genes from supplementary tables. Genes are given as human symbols even where the study used another organism, and not in the table's order.

Column: 13073_2024_Article_1353.nxml-Table_2-Gene
Genes (28): FLNC, MYPN, ASCC1, IDUA, FOXP3, HNRNPDL, RYR1, SPEG, CACNA1S, CHRND, SGCG, EXOSC3, GFPT1, OPA1, TTN, HSPB8, CAV3, TOR1AIP1, HNRNPA2B1, FHL1, TPM3, MTM1, CFL2, MYH7, COL6A2, CHRNA1, TRIP4, ACTA1

Column: 13073_2024_Article_1353.nxml-Table_3-New_genes
Genes (9): MYO18B, ACTN2, UNC45B, ORAI1, CASQ1, STIM1, PYROXD1, GGPS1, MAP3K20
